Paper: PMC9404532 (part 7 of 7)
Gene lists read by software from the paper's tables and supplementary files (Rummagene). Names were converted to human gene symbols, whatever the organism studied; row order is not kept.

Column: NIHMS1788564-supplement-Supplementary_Tables_1-8.xlsx-Supp_Table_8_MV4_11_CRAPome-Unnamed_6
Genes (20): BAZ1A CHD3 CHD4 GATAD2A GATAD2B HDAC1 HDAC2 IKZF1 MBD2 MBD3 MTA1 MTA2 RAD21 RBBP4 RBBP7 SMARCA5 SMC1A SMC3 STAG1 STAG2

Column: NIHMS1788564-supplement-Supplementary_Tables_1-8.xlsx-Supp_Table_8_MOLM13_CRAPome-Unnamed_6
Genes (23): BAZ1A CHD3 CHD4 GATAD2A GATAD2B HDAC1 HDAC2 IKZF1 IKZF2 IKZF3 MBD2 MBD3 MTA1 MTA2 MTA3 RAD21 RBBP4 RBBP7 SMARCA5 SMC1A SMC3 STAG1 STAG2
